Paper: PMC11352357
Gene lists read by software from the paper's tables and supplementary files (Rummagene). Names were converted to human gene symbols, whatever the organism studied; row order is not kept.

Column: biomolecules-14-00980.nxml-Table_1-Molecules_Secreted_by_Macrophages
Genes (5): CCL2 MMP9 ROS1 TF VEGFA
